Gene lists read by software from the paper's tables and supplementary files (Rummagene). Names were converted to human gene symbols, whatever the organism studied; row order is not kept.

Genes (11): NCAPD2, KIF11, HMGA2, INTS3, HELLS, KIF2A, MAPRE1, INIP, KIF2C, MAD1L1, KIFC1
Column: 13072_2025_596_MOESM1_ESM.pdf-10-SORORIN

Genes (10): PKN2, NSUN2, POGZ, MSH6, RAE1, MSH2, NUP37, NCAPH, PRC1, NUMA1
Column: 13072_2025_596_MOESM1_ESM.pdf-10-Unnamed_1

Genes (9): USP39, PLK1, SMC2, RCC2, PAXIP1, SEH1L, TPX2, SMC4, WASL
Column: 13072_2025_596_MOESM1_ESM.pdf-10-Unnamed_3

Genes (10): RBBP5, MTA1, CHD4, SMC3, SMARCC1, EPC1, SIN3A, BAZ1B, WDR5, SAP18
Column: 13072_2025_596_MOESM1_ESM.pdf-13-Unnamed_3

Paper: PMC12128382
